Paper: PMC13639305
Source: Rummagene, which extracts columns of genes from supplementary tables. Genes are given as human symbols even where the study used another organism, and not in the table's order.

Column: v1.xml-TABLE_1-Family
Genes (7): HDAC10, HDAC2, HDAC3, HDAC5, HDAC7, HDAC8, HDAC9

Column: v1.xml-TABLE_1-Enzyme
Genes (5): CD2, HDAC1, HDAC11, HDAC4, HDAC6
